Gene lists read by software from the paper's tables and supplementary files (Rummagene). Names were converted to human gene symbols, whatever the organism studied; row order is not kept.

Genes (5): BAG6, C6orf47, CLIC1, GPANK1, PRB3
Column: S2056472422000448sup001.xlsx-S1-Supporting_Table_S1_Evaluation_of_the_general_use_of_treatment_guidelines; S2056472422000448sup001.xlsx-S4-Unnamed_0
Caption: click here to view supplementary material

Paper: PMC9059732
